Paper: PMC12621392 (part 1 of 3)
Source: Rummagene, which extracts columns of genes from supplementary tables. Genes are given as human symbols even where the study used another organism, and not in the table's order.

Column: 12864_2025_Article_12212.nxml-Table_2-Up-regulated_genes_GSF-F_and_GSF-S_at_48_h_and_72_h
Genes (12): MYOCD, CCDC68, FKBP5, CERS6, AOX1, FAM107A, ERCC6, IMPA2, CD82, KIF26B, OTULINL, APOD

Column: 12864_2025_12212_MOESM2_ESM.xlsx-GSF-F_48h_1-Unnamed_0
Genes (1104): TOX, BRD4, ACAD11, CREB5, WASHC5, AHR, GNG12, SMPD1, NTM, SPEN, KIAA1958, C15orf61, CAPS, SH3BGRL3, FGF13, MANSC1, COXFA4L2, NEK7, SDCCAG8, LDAF1, ANGPTL1, NID1, TRMT2B, YPEL5, SYNE3, SCARA5, KCNT2, PAQR5, SGCD, SEMA3D, ITPKB, TSC22D1, FBLIM1, COL15A1, ERBB3, NPEPPS, SPHKAP, ATP2B4, HK2, SOCS1, ANO6, PKDCC, GTF2I, GSTM5, TRIM8, GBP3, UACA, GNPTAB, SSB, DACT3, PHLDB1, ECM2, MAP4K4, BMP2K, GEM, COL8A1, TPST1, TM2D1, DAAM1, RABAC1, PPP1R12A, TCF12, BZW1, NEXN, RALGPS1, KRT19, SHROOM3, RAB27B, NT5E, AKAP12, SMOC2, CCND1, INHBA, FEM1C, CALD1, MARCHF4, TCEAL4, DERL1, PRNP, YEATS2, CSRP1, SEMA3C, ACE, TNS3, TBC1D16, ARHGAP22, USP53, CLPTM1, PCNA, FTH1, MMP1, AHNAK2, STK17A, KCNN2, SLC12A9, PDIA5, VGLL4, DCN, CAB39, SFRP1, RNF24, WLS, LACC1, FMNL3, RRAS2, KRTAP1-5, MAPT, MT2A, C11orf96, NR2F2, MBNL2, SEC14L2, JPH2, EBF1, HNRNPH2, TGFBR2, ADAMTS14, ACTA2, ITPK1, FKBP5, HSPA4, TGFBR3, STXBP5, TPPP3, MOXD1, COPS4, SLC25A1, NARS2, SLC22A15, BTD, PTPN14, MRC2, DHRS3, RDH10, ZDHHC8, BCL7A, ENAH, PI4K2B, MAPRE2, APOE, RHOB, RBM14-RBM4, NFYB, ANXA2, CERS2, APRT, RTF2, NT5DC2, TSC22D4, ALDH18A1, LRRC75A, LOX, CNN3, RAB3B, CASP1, HSPA8, STON1, HNMT, ITPKC, CHST10, ZFHX3, PIK3IP1, KDELR3, SGSM2, LITAF, KRT33B, APBB2, POU2F2, SGMS2, GREM2, IL6R, PKP4, ZHX3, LPXN, PRSS23, ABHD17C, MSI2, RASA2, DDX3X, GAS1, DRAM1, CSDC2, DPY19L1, ABLIM1, H6PD, FBN2, NFIC, MT1E, MYO10, PLPP3, PLCB3, MMP17, CHST2, TSPAN5, NOTCH3, SEZ6L2, FOXN3, B3GNT5, PKIG, OTULINL, ELF1, ST6GALNAC3, HAND2, TYMS, GRIK2, CBX5, HMGA2, ESR1, PINK1, MACROH2A1, NPR3, TMOD1, MFAP4, KLHL13, ADAMTS1, TMEM123, EMP1, ZNF219, ROR1, PACSIN2, IGFBP7, PRPS1, SLC12A2, DNAJB5, CYB5R3, ZNF618, STMN2, SQOR, TNPO1, ARHGAP24, PTGER2, ASB5, PTGS1, NAGS, HS6ST1, ERRFI1, SCARA3, TPBG, ECPAS, TRIM56, PRR15, DNM1, FLOT1, CNST, ZNF589, TMEM184C, SMAD1, HMG20A, NPTX1, NEBL, SDCBP, KLF15, IL4R, STAG1, IFIT2, ANKMY2, TMEM183A, HSP90AA1, MYOC, EEIG1, SNCAIP, TACC2, GALNT2, TMEM131L, EPB41L2, MYLK, DNAJC13, MALL, GLUL, UNC13B, IRS2, NISCH, MAB21L1, ELFN2, AKR1C1, KIF23, SPIRE1, ITPR1, COL13A1, PGM1, ATP13A3, GLCE, SERPINB2, CLTB, SEPTIN9, CD36, ABTB2, SLC4A7, APOD, CXCL12, NAPEPLD, MTHFD2, F8A1, CEP126, LDB2, PRICKLE2, TRIM22, ZHX2, RDH5, HIGD1A, NHS, DAPK2, MORF4L2, STK32B, SLC39A6, SPON2, SLC6A6, SH3PXD2B, KIF26B, SLC9A7, BBX, MFSD6, CHRM2, EOGT, SPATA13, IGFBP5, TRIM25, P2RY1, LIMS2, PPIL6, CPM, SAR1A, NRDC, CRISPLD2, EPHX1, SNX18, CTSB, SOX13, TENM3, SHQ1, MMP27, ASPA, MICAL1, RGS4, NRP2, THBS1, ADAM19, NUAK1, PLEKHA5, SERPINB7, DPYSL3, GFPT1, LRP10, AMOTL1, FAAP20, COL7A1, PAK4, OLFML2A, BATF2, IL20RB, COMT, SYT1, REV3L, OSBPL3, C3, TRAK1, CAT, DNAJA1, ENPP1, ENTPD4, ALDH9A1, TMEM64, MRPS16, SNX30, ABCA8, F10, RTL6, IGFBP4, S1PR2, EXOC6, FRS2, GSDME, HECTD4, HLX, HIPK2, NFASC, SVIL, LAMB2, KBTBD11, IFT38, FGD6, CTTN, LUM, SAV1, KIFAP3, IRF2BP2, LRRC2, ZFPM2, ADCY4, CDKN2C, TNRC18, INTS8, TIGAR, LMO4, INPP5F, PRELP, CST3, ZNF469, GCNT4, TYRO3, AKAP13, TRIM29, BAIAP2, ITGB4, ITGB5, PFKFB3, ELL2, IGFBP6, DNAJB2, PNPLA2, CARHSP1, MN1, MYO16, MAML2, THSD4, SMARCD2, MAOA, NR2F1, DSP, TMTC2, CACNB2, MLPH, CLASP1, STING1, IRAK3, GNPNAT1, AKR1C3, PTK2B, COL12A1, ATP1A1, SESN3, SLC35A3, UBE2F, PYGB, OMD, NLGN1, CHST3, EPHB2, VASN, ERLEC1, AR, IFFO1, CORO1C, MAP3K5, B3GALT2, COMMD7, TMEM237, MARCHF6, SMPDL3A, AHRR, DYNLT3, EYA2, TIPE3, LY96, PLPP1, TMEM164, NES, NLRP1, NDUFV2, ATG101, FOSL2, TMEM144, SYT7, PCDHGC3, L1CAM, ZNF521, ITPR3, LONRF1, EPB41L3, RHOJ, AKR1C2, TMEM158, SH3RF3, PLK2, FIG4, GASK1B, TFPI, SPRY2, EIF1AX, SIMC1, ETNK2, FNDC3B, PPP3CA, GPM6B, GLRX, CDC42EP3, ARHGEF6, DPY19L4, MEIS1, PLXNB1, HSPH1, RNF146, MATN2, FLNB, ARHGAP42, RCAN3, FMNL1, SCARB1, PLPP5, COL5A2, DYRK2, BPI, C1RL, MYO1E, IL6ST, ADAMTSL5, TRAK2, PTDSS1, CFL2, CREB3L2, SPATS2L, TRIM2, DAB2, DGKA, SLC2A1, RELB, GLS, ALDH1L2, TMEM45A, GALNT15, SCFD2, RABEP1, SOCS2, MAP3K20, P3H2, FOXO1, S1PR1, RPS6KA2, RASSF8, ITGB8, TSKU, DOCK1, TSPYL2, SLC16A7, ANK1, DTNA, SLIT2, ACAD9, ADGRG6, MARCKSL1, SLC22A4, PXYLP1, PNRC2, RUNX2, HYCC1, EFR3A, ZNF281, SETBP1, TTL, SUN2, SAMD4A, PSD3, AARS2, TIMP3, RAB11FIP1, SPATA6, CD82, TCN2, CCT2, SLC75A1, SNED1, BZW2, ANPEP, FLRT3, STT3B, TGFB1, COLGALT2, PTPRK, NBL1, EPDR1, HMGB3, CHCHD7, ANKRD28, HSD17B4, GPR176, DPP4, TP53INP1, PKM, PALLD, DSEL, KIT, STX3, FGD4, ZDHHC9, EVA1A, TMEM87B, LRRC8C, TMEM132B, ACP3, RCOR3, LPIN3, WNT5B, GALNT5, CSRP2, CNIH3, NIPAL3, PLEKHM1, WWTR1, EFS, PPP4R3A, CCDC68, EIF5, TNFAIP6, P4HA3, PAPSS1, ABCD1, DUSP14, NREP, CDCP1, PLTP, RCAN2, SOCS5, CILP, BLVRA, SIRPA, FNDC3A, NBR1, CA12, RPN1, HSPA5, TSC22D3, AP2M1, GPD2, CDKL1, DUSP4, OPTN, PHETA1, ATP2A2, MPC2, UTP25, WWC3, AOX1, NNMT, SIDT2, UBL3, ABCA6, IMPA2, VGLL3, SMAD3, ZDHHC3, FBLN5, CLIP4, DPYSL2, TSPAN11, C1QTNF1, METRNL, TMT1A, SLC1A3, ARHGAP17, TMEM214, MAGT1, EXT1, PSMD8, DNAJB4, TMEM130, PDZRN3, C10orf105, SLC25A46, RASL11B, STC1, TCEAL3, PRKG1, ACVRL1, PLPPR4, SEC62, SNX9, MID1IP1, CNN2, ACKR3, FLNA, RASL11A, RAB30, CTNNAL1, UHRF2, NUDT16, PTEN, IGSF8, ARHGAP18, TLK1, ADAMTS2, GAP43, OGN, SLC1A1, LIPA, RABGAP1, EEF2K, MVP, CUL4B, NTN4, GUCY1A2, TRABD, CERS6, BCAT1, SYNPO, PALM2AKAP2, IMPDH1, LY6K, MUC1, SLC20A1, ITGB3, PRKAG2, PLEKHG3, FIBIN, ACTG2, MYO1D, SEPTIN11, EIF4G2, HERC4, LIN7A, TMEM119, SURF4, REEP6, NRG1, HPS5, WDR26, ARL6IP5, GRIA3, ZBTB47, ITGA4, PDE1A, SPOCD1, MXRA5, ANKRD13A, DKK1, NEGR1, NQO1, ATP1A2, EIF3G, TRAM2, LRCH1, SFT2D2, FAT4, CYP1B1, ETS1, ENTPD7, DKK3, GPSM2, PRSS12, GRB10, OSBPL8, IFI16, YWHAQ, NECTIN2, PLCB1, CLMP, SH3PXD2A, ADAMTS7, SUN1, PTPRQ, YWHAZ, AFAP1L1, ZNF706, FAM20A, FABP3, SPATC1L, LAMA2, NIN, CEBPD, FAM20B, MAP3K7CL, TNFRSF21, IPO5, MAP2K6, SELENBP1, SYBU, MID2, PPP1R14C, DENND2A, STEAP4, PTAR1, PDGFD, MYOCD, CASP4, TMEM109, XPC, GPR161, ZFP91, PODNL1, DBNDD2, MTSS1, CCDC85A, C1orf198, TBC1D8, ST7, CISD1, ISL2, FCHO2, TCHP, DAB2IP, RAB22A, BAALC, PDLIM1, PPIC, ARF6, MPZL1, MLLT6, ERCC6, TP53I11, TENT5C, SSTR1, SNTB1, CNOT6, THOC2, CNTN3, SYNGR2, SACS, IL1R1, KIFC3, PPL, LRRC32, LAMC1, RGS3, PTN, CHRDL1, RASD1, KLF3, ITGA5, YTHDF1, PDE5A, NUP133, AGL, PAPSS2, RGMB, SYNJ2, PERP, WNT2B, SYNC, GRIA1, VPS26A, SCN8A, MGAT5, NR3C1, TMEM200A, SLC44A2, HACD2, SLC44A1, SIPA1L1, ATOSA, EHBP1, MIF, CD9, NTRK2, SERPINB6, ZSCAN30, RAPGEF6, RFX2, ASH2L, TNFRSF19, HUNK, VAT1L, SEMA3E, CIT, ZMAT3, CUL7, CD34, PCGF5, CDK14, KCNK2, SOX9, AJUBA, FAM171B, FAM180A, DAPK1, KCNIP3, XYLT1, PPP5C, STIM1, TMEM229B, RASA1, IRF2BPL, COL27A1, CYB5R2, PLEKHG1, KIF13A, SDC3, SAMHD1, LRRN4CL, KANK1, FUT8, FOLR3, LTBP4, REPS2, ACSL4, FSTL1, COL4A1, ADAM15, MOK, ARL4C, SRPRB, RAB31, PPIF, LZTS3, GLB1, HSDL2, PIP4K2A, RBBP8, TCF7, EML3, LAMB1, ACVR2A, PSMB3, SLC38A11, MFAP2, CBLB, FAM107A, NDFIP2, RFLNB, CES4A, NBPF1, RND3, SCAP, NYNRIN, AVIL, TNIK, ESM1, PLAU, CFB, LARP6, BDKRB1, ADRA1B, OMG, LTBP1, FHOD3, PEMT, NEMF, BACH1, IGFBP3, FRY, ASCC3, FRAS1, PCNX2, NFATC4, ABLIM3, LPIN1, ITPR2, MBNL1, UQCRB, MSANTD3-TMEFF1, ETHE1, ANTXR1, SULF1, ABCB6, ATP8B1, RBPJ, TMEM25, HFE, TACC1, DIO2, RPL22L1, PLEC, BMP2, SLC7A11, UBASH3B, GPX1, FZD6, STC2, PTPN13, CCND3, PPFIA4, FZD7, SNN, PRPS2, WNT5A, ADCY3, CHD4, LMF2, LAPTM4B, PCDH18, ENPP2, IGF2R, CDH11, EXOC6B, PLCL1, PIK3R2, DGKZ, RNF157, TPRA1, MAP2K3, JAK1, KIAA1671, DOCK8, IDH1, NOL3, GBE1, GDPD3, COL3A1, RGCC, CDC37L1, WNT2, AZI2, OXTR, LOXL1, KCNK15, SLC19A2, MAMLD1, ATG14, HK1, MICAL3, LAYN, PIK3R3, DCLK1, NRP1, PIR, SLC7A14, HIP1R, VSTM4, NDRG1, PAM, COPS6, MYADM, ANO4, STK24, PDGFRA, CEP170, CGNL1, TP53I13, GCNT1, STRADB, EML1, SMARCA1, NCS1, BMPER, LSM3, ZFAND5, AACS, FSTL3, OGDH, CDCA7L, LGMN, FBXL7, IGFBP2, SLC1A4, FN1, TPP2, QPCT, MCU, TXNDC16, SLC15A4, BMERB1, TP53INP2, SLC1A5, VCL, RNF38, KCNB1, DOK1, WDFY1, FAM110B, NUMBL, SGK1, ENC1, NID2, CLCA2, EFTUD2, AIDA, OLFML2B, ADH1B, BIVM, MTURN, CTSC, RGS2, MAP1LC3B, HSD11B1, SLC43A3, ARID5A, POLD4, SLC38A5, CACNA2D1, ANXA5, ZBTB2, CD302, FOXP4, THRB, SIX2, SEPHS1, SATB2, VWF, ARRDC1, ENTPD6, SLC52A2, TMEM35A, EREG, SCP2, FGF5, SORBS1, ALCAM, NTF3, SLC16A2, ADPRH, S1PR3, MRPS6, DSTYK, LRP1, ACKR4, ST3GAL1, MMP19, SRSF10, XPO7, SLC2A10, ASPN, SORT1, PRCP, CCNG1, LRCH2, PSD4

Column: 12864_2025_12212_MOESM2_ESM.xlsx-GSF-F_48h_2-up-regulated
Genes (556): ANTXR1, DHRS3, FOXO1, SCARA5, PPIC, BBX, TRIM56, SLC1A4, ENPP1, FGD4, TPRA1, MID1IP1, ATP1A2, GFPT1, SORBS1, CLPTM1, NUMBL, FZD6, DCLK1, EEF2K, ZNF469, INPP5F, KDELR3, AZI2, ABCA6, RGS2, KLF15, NIN, TENM3, PDIA5, NQO1, NISCH, HIPK2, GCNT4, SLC44A1, NT5E, MARCHF6, GLB1, ADAMTS7, PPIL6, ZBTB47, MID2, PODNL1, CHST3, SLC12A9, SPATC1L, SOX13, GDPD3, GBE1, ADGRG6, PCDH18, ERLEC1, RABGAP1, TMEM109, ACVR2A, ACE, NTN4, ZDHHC9, EBF1, STON1, SIMC1, DOCK8, ADCY3, NECTIN2, LIN7A, RNF157, SPATA6, PTGER2, ABCB6, LOX, STRADB, F8A1, RALGPS1, LRP1, SLC39A6, P4HA3, FRY, STEAP4, TMEM237, GCNT1, PLPP3, FIBIN, IGFBP6, LAPTM4B, PDE1A, MYO16, UBASH3B, ELL2, SLC75A1, PLPP1, LAMA2, LAMB2, SLC1A1, KCNB1, F10, THRB, SSTR1, HMG20A, SMPD1, SLC35A3, RGCC, SEC62, ALDH1L2, SPATS2L, METRNL, SLC25A1, MOXD1, S1PR1, PAPSS1, ADAMTS1, ACKR3, NUAK1, FAT4, LAMC1, ZDHHC3, DKK3, MICAL1, PYGB, THSD4, CASP4, RBPJ, ANO6, GPR161, POLD4, AHNAK2, SIDT2, SAMHD1, CHST10, CHST2, ARHGAP18, IRF2BPL, MMP17, KIT, OXTR, PGM1, STT3B, CAT, AACS, SLC19A2, AR, ISL2, IGSF8, FAAP20, FAM107A, ARRDC1, KCNN2, DSP, GRIA1, SGCD, LZTS3, KCNK15, CDC37L1, GLUL, CACNB2, PDGFD, C1QTNF1, GEM, MPC2, GPM6B, DPYSL2, SAV1, SYT1, NRP2, RHOB, RAB11FIP1, RBM14-RBM4, ADRA1B, DPY19L4, GSDME, STIM1, ETNK2, CYB5R2, MUC1, TNRC18, FLNA, EIF1AX, MTHFD2, MAOA, LIMS2, HIP1R, CILP, RCOR3, NUDT16, CGNL1, PLXNB1, SIX2, CNN2, P3H2, CDC42EP3, MIF, EFS, ASH2L, ITGB3, RPS6KA2, HSD11B1, ITPKC, ENAH, MANSC1, GLRX, COL7A1, MPZL1, FOXN3, COXFA4L2, ECPAS, ABCA8, HACD2, HNMT, SQOR, NOTCH3, NOL3, GALNT15, IL20RB, MN1, ENTPD4, COL15A1, MMP19, ATP2A2, MSANTD3-TMEFF1, JPH2, CD82, C1RL, STC2, TBC1D16, PLPP5, SNCAIP, TRAM2, LMO4, IRAK3, EPDR1, REEP6, CUL7, DERL1, HSPA5, ABTB2, PRSS23, SLC12A2, ACTG2, LPIN3, TIPE3, LTBP1, TMEM25, C15orf61, GASK1B, TMEM184C, ADAMTS2, PXYLP1, FNDC3B, LTBP4, TSC22D3, KIFAP3, SMARCD2, NEBL, TMEM64, KCNT2, CYP1B1, PKDCC, TXNDC16, CTSC, SLC2A10, NIPAL3, SULF1, ERRFI1, HLX, NAPEPLD, FAM20B, FNDC3A, DAPK1, S1PR2, PLEC, SFT2D2, OGN, NR2F1, FKBP5, ASPN, DIO2, TPST1, SEMA3E, ACTA2, PDZRN3, IGF2R, PLTP, MRC2, B3GNT5, PRKAG2, THBS1, VCL, SCAP, PSMD8, CERS6, PHETA1, SURF4, RPN1, TCEAL3, THOC2, BAIAP2, WNT5A, CREB5, ITPR1, RNF24, CD302, REPS2, ARHGEF6, ZNF219, ADAMTSL5, CAPS, TSC22D4, RCAN3, TFPI, CRISPLD2, SFRP1, ANXA2, DKK1, PLCL1, TCEAL4, FSTL3, GSTM5, CBLB, PRR15, KCNIP3, TP53I13, CSRP1, RASL11A, DNAJB4, BRD4, FBN2, ANGPTL1, CCND3, RUNX2, PRPS2, GALNT2, ADAM15, MFAP2, SLC38A11, ADAM19, PRSS12, ASPA, PAK4, MT2A, SNED1, CLASP1, SH3PXD2B, MARCKSL1, TNPO1, TRAK2, COMT, TRABD, PPP1R12A, PCGF5, TSPAN11, CHRM2, LRCH1, EHBP1, CNN3, PACSIN2, SCARB1, FOXP4, HPS5, MYLK, EML3, PTPRQ, OMD, SETBP1, SRPRB, PSD4, CTSB, XYLT1, TOX, ELF1, ARHGAP24, FBLN5, HS6ST1, SSB, ROR1, FSTL1, EPHX1, PPP3CA, PRICKLE2, PDLIM1, APOE, B3GALT2, HAND2, SYBU, NEXN, VASN, ABLIM1, MBNL2, MBNL1, SLC22A15, BTD, ITGA5, AKAP13, NBL1, FRAS1, ALCAM, WNT5B, CACNA2D1, TACC1, OLFML2B, PPL, ABCD1, ADPRH, IDH1, ITPK1, CEBPD, CDKL1, HECTD4, NRP1, NEGR1, PTN, MLLT6, H6PD, DBNDD2, REV3L, TM2D1, MAML2, ERCC6, AGL, COL8A1, CCDC85A, GAS1, SLC7A11, NID1, BCL7A, ENTPD6, SORT1, CALD1, ZFHX3, ALDH18A1, MSI2, LGMN, ZHX3, FN1, PNPLA2, LRCH2, CHCHD7, TMEM45A, SPON2, PRCP, SLC15A4, COL12A1, SYNGR2, FOSL2, DTNA, ITGB5, SLC1A5, SGK1, NT5DC2, SUN2, CCDC68, PRKG1, PLEKHA5, KBTBD11, TSKU, TRIM29, ATG101, RRAS2, ATP1A1, TMEM214, ITPR2, RBBP8, NID2, ANPEP, AHR, TGFBR2, SMPDL3A, AFAP1L1, CST3, IGFBP2, CLTB, PHLDB1, FLOT1, KIF26B, MYOCD, ZDHHC8, SMOC2, CYB5R3, TMEM144, DOK1, EOGT, ABLIM3, IRS2, ARL6IP5, TMT1A, ANKRD28, FBLIM1, OTULINL, ACVRL1, PEMT, RASD1, ST6GALNAC3, SLC44A2, PIR, MFSD6, EYA2, PTGS1, NAGS, LONRF1, CERS2, TCF12, WNT2B, HSD17B4, SGMS2, RNF38, BPI, RASL11B, TYRO3, PTK2B, ITGB4, IMPA2, MORF4L2, SEMA3C, GNPNAT1, NFIC, APRT, APBB2, P2RY1, DCN, APOD, INTS8, ADH1B, TNS3, IMPDH1, CEP126, TRIM22, EIF3G, LRP10, ITGA4, AVIL, RFLNB, SEC14L2, MATN2, PTAR1, SH3RF3, TGFB1, SEZ6L2, AOX1, STK24, COL3A1, COL4A1, CREB3L2, MYADM, NNMT, LMF2, MT1E, COL5A2, NR2F2, ST3GAL1, RABAC1, IGFBP7, FLNB, SLC52A2, NPR3, YEATS2, HIGD1A, TCN2, ECM2

Column: 12864_2025_12212_MOESM2_ESM.xlsx-GSF-F_48h_2-down-regulated
Genes (548): STK17A, IFFO1, SVIL, GNPTAB, TMEM229B, SATB2, ZMAT3, CDH11, ACAD11, MAP3K7CL, OGDH, PALM2AKAP2, MRPS16, PKM, ITPKB, HYCC1, SNX18, TMEM200A, SOCS2, GALNT5, FTH1, MAGT1, PIK3R2, IL1R1, SLC20A1, ATG14, POU2F2, DUSP4, FAM180A, BCAT1, MXRA5, JAK1, WWTR1, ACAD9, PERP, SLC1A3, ASB5, FAM20A, STXBP5, SDC3, BATF2, STING1, KIF13A, RASSF8, ETS1, PLK2, NTRK2, TMOD1, NFASC, VPS26A, STK32B, SLC16A7, CD36, MICAL3, VGLL4, SERPINB6, CFL2, PLCB1, FMNL3, SDCBP, DPY19L1, EXOC6, PTPRK, COPS6, LY6K, PTDSS1, LRRC32, BZW2, SHQ1, ACSL4, ADAMTS14, MMP1, CCNG1, DNAJC13, FIG4, NYNRIN, MOK, NRG1, GAP43, ZNF281, AKAP12, NHS, TSPAN5, UQCRB, FEM1C, YWHAZ, ELFN2, NTM, FMNL1, CLCA2, DRAM1, CD34, ZBTB2, FLRT3, SMARCA1, ATOSA, AARS2, LPIN1, WDR26, EPB41L2, IFI16, PPIF, NR3C1, SOCS5, RND3, CDKN2C, STAG1, SYNJ2, EEIG1, CBX5, MYO1E, EPHB2, RAPGEF6, NREP, RDH5, CDK14, CD9, TNFRSF21, BAALC, HNRNPH2, LRRC75A, EVA1A, ACP3, EIF5, MFAP4, MAP1LC3B, FAM171B, GRIA3, PPP5C, LAMB1, SERPINB7, DNAJB5, PAPSS2, TGFBR3, RASA1, SYNPO, RTL6, PTPN13, STX3, ST7, CHRDL1, SPATA13, OPTN, LDAF1, RASA2, MGAT5, NES, RABEP1, CDCA7L, KCNK2, CEP170, SERPINB2, PIK3R3, CXCL12, ZFPM2, SCP2, BMPER, PRELP, SACS, FGF13, TRIM25, PLPPR4, DENND2A, FOLR3, ZSCAN30, RHOJ, CNIH3, RAB31, TMEM132B, SLC25A46, CORO1C, GUCY1A2, TMEM164, PLAU, KIF23, TRIM2, SEMA3D, ARL4C, TMTC2, GPX1, CSDC2, CHD4, INHBA, KLF3, PCNA, SIRPA, DPYSL3, LACC1, TNIK, PTEN, FHOD3, RTF2, CLMP, MTURN, KLHL13, UTP25, MMP27, DSTYK, IFT38, TTL, C11orf96, TMEM123, TMEM158, SMAD3, KRTAP1-5, CNOT6, AIDA, CNTN3, L1CAM, TMEM35A, IL4R, DAAM1, SIPA1L1, HMGA2, LIPA, MAP3K5, RAB27B, FBXL7, HSPA8, SGSM2, EML1, SPHKAP, GPR176, NPEPPS, ZNF521, NDRG1, KIAA1958, UNC13B, RGMB, ZNF706, CASP1, SPEN, HUNK, RELB, DNAJA1, AP2M1, PPP4R3A, PSMB3, HSDL2, GPD2, TIMP3, DDX3X, FAM110B, LUM, AKR1C3, FCHO2, MAPT, HFE, ITPR3, TIGAR, RCAN2, COMMD7, IL6R, TPBG, DAB2IP, BDKRB1, LOXL1, ATP2B4, TMEM130, DPP4, HERC4, TRMT2B, TP53INP2, TSC22D1, MAMLD1, UACA, SLC38A5, GRIK2, MVP, CES4A, PDGFRA, MEIS1, UBL3, NBPF1, CPM, IGFBP4, COL27A1, SH3PXD2A, LRRN4CL, ACKR4, ZNF618, ZNF589, IFIT2, TRIM8, GLS, DOCK1, PI4K2B, ARID5A, PIP4K2A, GLCE, TSPYL2, PSD3, AJUBA, TYMS, ARHGAP22, GPSM2, DGKZ, TP53I11, ITGB8, MCU, CLIP4, ANKRD13A, RNF146, VSTM4, GTF2I, MACROH2A1, TNFRSF19, ARF6, IGFBP3, SLC4A7, FUT8, CCND1, LRRC8C, NBR1, XPC, SYNE3, HMGB3, LPXN, SCFD2, PLEKHG3, COLGALT2, SNX30, RDH10, PLEKHM1, ESM1, CTNNAL1, GNG12, PRPS1, SYNC, SYT7, CCT2, BZW1, PDE5A, SELENBP1, EFTUD2, SLC7A14, QPCT, TMEM87B, ENC1, ZFP91, SCARA3, BMP2, RAB3B, SEPTIN9, EREG, LITAF, WNT2, PTPN14, RGS3, RAB30, AHRR, TACC2, ANXA5, DAPK2, PNRC2, PALLD, C1orf198, SAR1A, TNFAIP6, NTF3, ATP8B1, ANK1, VWF, ZFAND5, SHROOM3, KRT19, NLRP1, TPP2, SMAD1, CUL4B, STMN2, CIT, MAB21L1, RAB22A, MAPRE2, PAQR5, ENTPD7, SOX9, TCHP, FABP3, PPP1R14C, EPB41L3, EFR3A, SESN3, DYNLT3, DNAJB2, OMG, DAB2, CFB, TBC1D8, FZD7, MYOC, NRDC, IGFBP5, ATP13A3, COL13A1, HSPA4, TPPP3, CSRP2, WLS, CAB39, ARHGAP42, KRT33B, WASHC5, TRAK1, YWHAQ, IRF2BP2, LY96, EMP1, EIF4G2, SLIT2, BMERB1, KIFC3, CNST, ASCC3, NCS1, SPOCD1, ZHX2, FRS2, PCDHGC3, PKIG, SCN8A, MLPH, ETHE1, SLC22A4, UHRF2, MAP4K4, ENPP2, AKR1C2, PLCB3, PKP4, TMEM119, MTSS1, PINK1, BMP2K, RGS4, MAP3K20, PCNX2, SLC6A6, PRNP, AMOTL1, NDUFV2, TCF7, CTTN, TENT5C, HK2, RPL22L1, SRSF10, MAP2K3, SAMD4A, MYO1D, ALDH9A1, CA12, BACH1, STC1, ABHD17C, UBE2F, MALL, NUP133, DUSP14, CDCP1, NARS2, ADCY4, DYRK2, COPS4, DGKA, C10orf105, SLC16A2, HSP90AA1, DSEL, IL6ST, MARCHF4, OLFML2A, SEPHS1, SLC43A3, GRB10, YTHDF1, ARHGAP17, ESR1, PPFIA4, PIK3IP1, LARP6, PFKFB3, USP53, LAYN, SEPTIN11, HK1, RFX2, NEK7, EXT1, SNTB1, SLC2A1, XPO7, DACT3, NFATC4, TMEM183A, GREM2, ERBB3, MRPS6, SUN1, KIAA1671, PLEKHG1, BLVRA, TLK1, HSPH1, S1PR3, GBP3, FGD6, VAT1L, SNN, NFYB, MYO10, IPO5, PAM, ANKMY2, LRRC2, KANK1, SNX9, EXOC6B, SDCCAG8, MAP2K6, ANO4, VGLL3, OSBPL8, DNM1, SH3BGRL3, SPIRE1, NLGN1, LDB2, NDFIP2, LSM3, NPTX1, YPEL5, SOCS1, CISD1, FGF5, SPRY2, WWC3, CARHSP1, TP53INP1, C3, AKR1C1, OSBPL3, TMEM131L, BIVM, WDFY1, SLC9A7, NEMF

Column: 12864_2025_12212_MOESM2_ESM.xlsx-GSF-F_72h_1-Unnamed_0
Genes (1138): PAQR5, RPL12, MAMLD1, ELL2, IKZF2, REEP4, ADAMTS7, STC1, REEP6, FAM86B1, ITGA7, CCDC50, FAM107A, PALM2AKAP2, CLMP, ATP13A3, OGN, MATN3, GPSM2, METRNL, ACO1, SLC44A2, LUM, RGL1, MFAP4, RB1CC1, PCDHGC3, KCNMA1, EPB41L2, PERP, TRERF1, NRP2, BMP2K, YWHAZ, CDR2, JAM2, IDH1, FZD7, COL7A1, PXDN, ATP1A1, ANO4, ARLN, MAPK8IP1, SNTB1, SPRY1, STING1, BACH1, RAB31, SLC38A11, FBLN1, FABP3, SIPA1L1, STARD13, CALM2, AOPEP, DNAJB5, OSBPL3, LOXL3, ABLIM3, LPXN, FBXL7, HLX, BCAS1, CACNB2, CHST2, PLEKHA5, LMO4, PITX1, ADCY9, LAMA2, MAPRE2, GAS6, FTL, B3GALT2, STT3B, SMAD6, DOCK7, EIF3G, ENO1, OSBPL8, PCYOX1, STON1, LIMD1, NARS2, MMP1, LRRC32, SYNC, CHST10, TCF7, MRC2, MAP3K5, SLC6A6, MYOCD, CRISPLD2, DHX9, MGST1, COX20, ENTPD6, TGFB3, APOD, MEIS2, TMEM200A, MSN, WNT5B, ARL6IP5, STK17B, SLC16A2, TPP2, GPR4, CLDN11, ETNK2, SH3BGRL3, SURF4, SEMA3C, TMEM130, TIPE3, UGDH, PRPS1, FRS2, TENM3, ZDHHC2, IPO5, STEAP4, BASP1, KLF8, ATG9A, OXSR1, PINK1, KCNB1, STK24, CALU, SSC5D, RNF24, JAK1, DERA, PCGF5, RGS11, PIGK, NIBAN1, ANXA5, UBB, RSPO2, KDM3B, DAB2IP, SLC1A5, ZNF618, P4HB, ZFP91, PAPOLA, TRIM5, PREX1, FAM47E-STBD1, INTS8, SORBS1, PBXIP1, GCNT4, MANSC1, SKIL, ACP3, ZDHHC12, KDELR1, DSP, CDC14A, ASPN, PRPS2, ARMCX3, PLXDC2, ALCAM, NR4A3, SOCS2, TSPAN10, WWC3, PLA2G4A, SLC25A25, STK32B, COL15A1, UBE2L3, GK5, GALNT10, VSTM4, CPM, EML1, CENPF, LGMN, MAP1A, NISCH, DRAM1, TRIM22, MAP4K4, USP53, TGM2, CDK19, TCEAL3, NFASC, NDC80, THBS1, MORF4L2, F10, COL5A2, LSAMP, IL1R1, PLTP, PFKFB3, TMEM237, PRKD1, TMEM64, SRGAP1, NIPAL3, SLC1A1, AP1M1, DES, AIF1L, KRTAP1-5, ITPR2, AJUBA, MAP3K7CL, ADGRA2, VAT1L, MFGE8, ITGB5, RNF38, RAB7A, PRSS12, ENPP2, TMEM131L, FOSL2, FAM20A, AMFR, SPSB1, SACS, C3, NOTCH3, AHR, RAPGEF3, DSEL, NOAZFP, WLS, GOLGA4, KCNN2, NRP1, PRCP, RGMB, MAML2, ZHX3, CERS6, SSB, EHBP1, RBPJ, PRR15, FHDC1, RNF150, PLEKHM2, LITAF, ANKH, GUCY1A2, NTAN1, APP, CLASP1, FGD6, GPD2, SYNGR2, HIP1R, MARCHF6, DIO2, H6PD, FGF10, AGPAT4, MARCHF4, ATL1, SLC22A15, SDCBP, ZFP36L1, SETD7, ELFN2, NRG1, PAPSS1, STK17A, SGK1, EIF1AX, SLFN12, CST3, GEM, TSC22D3, ANTXR1, CD36, GXYLT2, BAIAP2, PLCB3, MED13L, NAMPT, SORT1, XYLT1, HPSE2, TNFAIP8, COX17, MFSD6, PRICKLE2, SCARB1, PLEKHM1, SRI, BBX, SLC2A5, OPTN, STIM1, ANP32A, CTSZ, PLPPR4, KLF5, GPR161, APRT, HUNK, COL27A1, LIN7A, DAPK2, NID2, BDKRB1, PDE1A, NYNRIN, MGAT5, TMEM255B, TPP1, CD302, TMEM45A, KANK1, ARHGAP29, HERC4, C17orf100, HIGD1A, SCN8A, IL6R, NT5DC2, EREG, CTXN1, LTBP4, AKAP12, OLFML2A, CFH, CREB3L2, CNTNAP1, TINF2, INHBA, IGFBP5, ARHGAP17, ADH1B, PABPC1, UAP1, LARP6, GREM1, EEF2K, SEPTIN9, KDELR3, MAFF, SAMD4A, FNDC3A, ARL4C, TNS1, OLFML2B, NDFIP2, ABHD5, SSTR1, TAGLN2, CTNNAL1, SNX30, DNM1, RHOJ, CTSB, TUFT1, KIF13A, EYA2, SFRP1, HDAC9, GOLGA8B, EOGT, NATD1, OGFRL1, SETBP1, CBS, C1RL, CCDC51, CA5B, SERPINB2, AKR1C2, CACNA2D1, EIF4G2, ANO6, HK2, TNIK, DNMBP, ASNS, ENPP1, ST7, MAOA, CSRP1, CDKL1, DDX3X, NFATC4, NXN, TRAK1, FAM110B, EIF2AK3, HSPA8, S100A11, HMGA1, PLXNB1, RASSF8, MTURN, SHROOM3, MMP2, ZYX, IRS2, SNTA1, LCNL1, SPOCD1, CHD3, P4HA3, LRRC15, CNTN3, ENTPD1, MCF2L, NPR3, PRDX4, P3H2, CORO1C, IL6ST, TOX, CHEK2, DPP4, SIDT2, ATP1A2, PPP3CA, DGKZ, LAMB1, SOX13, NLGN1, ROR1, SOD3, FST, TP53INP2, ACE, CLIP4, OXTR, DNAJC13, TRIM2, UACA, RABGAP1, B4GALT5, DPY19L1, KLHDC8B, ERCC6, COL8A1, PON2, SEC62, ANK1, ETHE1, TCN2, PAPSS2, SLC40A1, SH3RF3, NR2F2, AOX1, PLPP5, S1PR3, SIX2, WNT2B, GFPT1, LEPROTL1, EPDR1, ADAMTS1, SNX29, MYADM, SERPINB6, VPS53, PTK2B, LONRF1, DUSP4, TSC22D1, FGF13, LRRC2, EXT1, ARMC8, DKK1, CNST, DPYD, DAB2, SMARCD2, PTEN, KLF15, DIPK2A, PTGS1, IQSEC2, ITGA4, ASCC3, EYA1, CA12, MEIS1, ANG, PLIN3, PRSS23, KCNQ5, FSTL1, FMN2, GALNT2, SLC20A1, IL20RB, MYO1E, POU2F2, FAM171B, MT2A, LATS2, ABCC3, GASK1B, ADPRH, SCRN1, FILIP1L, GDF1, KRT19, ADAMTS2, AZI2, RWDD4, NABP1, ZNF281, MPZL1, NHS, L1CAM, ECPAS, GSR, BMPER, DACT3, MIGA1, ATP8B1, PIR, CSRP2, PDGFD, EMC3, SEPTIN11, DOCK8, PDGFRA, PGM1, FHOD3, MAP3K20, FN1, NT5E, TSPAN31, CHCHD7, GCNT1, IGF2R, RNF20, SEMA3D, DSTYK, DOCK4, CIT, FAM20B, SESN3, AACS, UXS1, CAPS, NEXN, CHDH, SCARA3, DOCK1, TRAK2, PPIF, VWF, TNS3, SELENBP1, ANKRD28, IRAK3, OSBPL9, P2RY1, RASL11A, TCEAL4, TMED3, MAP1B, MAP1LC3B, TNFRSF11B, ASH2L, PKP4, CDC37L1, BAALC, ALDH9A1, E2F3, TMEM184C, PAPLN, PKIG, CDC42EP3, TMEM109, PI4K2A, FIBIN, MATN2, NID1, ERGIC1, LY96, HACD2, GIT2, IRF2BP2, CD82, S1PR1, TMOD1, KDELR2, ECM2, MYO18A, IGSF8, CCDC68, HPS5, DZIP1, SERPINB7, TANGO6, AHRR, PPIC, WWTR1, BPI, CNN3, MBNL2, BMP2, ITGA8, MAPKBP1, AK4, NTF3, CCDC93, SNX18, ADAMTS14, TOP2A, HNMT, MMP19, ADCY3, ELF1, QPRT, CUTC, RCAN2, ZDHHC3, CKS2, AP2M1, SYBU, VDR, ATP2B4, LFNG, HS6ST1, CILP, BCR, RGCC, CYBRD1, ADCY6, GALNT15, GCC2, SYNE1, MAP4K3, RARRES2, SGMS2, HGF, CAT, WNT2, IPPK, SLC27A1, KIAA1671, MVP, CUL4B, CDCP1, ZNF385A, SAR1A, ADGRG6, YES1, RFLNB, TPBG, ASS1, ERO1A, RP2, NECTIN1, GRB10, AMMECR1, TMEM132B, PKM, YEATS2, CDC42SE2, GRIA3, FSTL3, PTPN14, B3GNT5, AKR1C3, HSPA5, GNPTAB, PHETA1, TM9SF2, GLB1, PLP2, NAGS, TMEM39A, DAAM2, MOXD1, ERMP1, UNC13B, AFAP1L1, SYT7, TBC1D16, PDZRN3, ABCA8, EEIG1, HDAC5, ARRDC1, ADORA1, SLC16A7, ANPEP, PTDSS1, TOR3A, DMD, IGFBP3, COLGALT2, CDH11, TRMT2B, SARAF, ZDHHC9, ACKR3, COL6A3, AP3M2, OMD, PPP1R12A, MSANTD3-TMEFF1, SLC2A1, ID2, ANGPTL1, PCDH18, SLC1A4, CIART, ARHGAP1, BCAP31, ABCC4, ZBTB2, SLC1A3, DCN, ST6GALNAC3, SVIL, RELN, ANKRD13A, CHD4, CDH4, CLTC, PLEKHA2, DTNA, MICAL1, FBXO34, SH2D5, FOXO1, WNK1, USP34, OMG, HMGA2, PABPC1L, TPRA1, TNFRSF21, CNBP, GGT5, AP1S2, NTRK2, RAPGEF6, CGNL1, FGF5, NCS1, ACTG2, CABLES1, RABGEF1, REPS2, THRB, IMPA2, LACC1, TLR4, COL12A1, LRRN4CL, GNAS, C1orf198, NEO1, SPATS2L, PRELP, ABCA6, TFPI, ARMH4, ARHGAP21, AKAP6, KIF26B, GPR176, GPM6B, CYB5R3, PLOD2, PRKAG2, SYNJ2, SNX9, XPC, MMP27, RUNX2, TACC1, MAN2B2, SLC39A7, STC2, ADRA1B, RND3, TMEM44, ITPKB, POPDC2, PDLIM1, NTN4, SFT2D2, NAPEPLD, ADAMTS12, FXYD1, DAPK1, ITGB8, FEM1C, ARHGAP18, SLC22A17, FKBP5, SH3PXD2A, MAP2K3, RAB30, PLCB1, FER1L6, SYT1, TGFBR2, KRT7, CNIH1, PAM, LTBP1, NEDD4L, FGD4, COL13A1, RARRES1, GREM2, TCIM, GBE1, REV3L, ZNF219, CYP1B1, SGCD, SEL1L3, SNX3, ACVRL1, ITGA6, ESR1, PKD1L2, NME2, LRCH2, EPB41L3, THOC2, SLC25A46, CASP4, C5AR1, ARID5A, CASP1, SYNE3, CTSA, MAP2K6, EMP1, STXBP5, ERRFI1, CBX5, SEMA3B, PLPP3, LOX, TYRO3, DGKA, OAF, FMOD, TBC1D1, NREP, NR1D2, ZFHX3, ZNF469, TMEM158, SPATA6, F2R, HK1, ZFAND5, METAP1D, MEDAG, PRNP, HSD11B1, GRIA1, FBLN5, RPL36, TRIM29, LY6K, PLCD3, ZNF521, HIP1, RGS4, CHST3, MYLK, MRPS6, LRIG1, FEM1B, MTHFD2, PTGS2, ITGA5, SHROOM4, TMEM123, PRC1, SCARA5, NEK7, FLNB, CTNNA1, VGLL3, CEP126, CSDC2, GALNT5, WDR26, DDX6, COL4A1, FMNL1, ITPKC, ARID4A, SLC6A17, JAM3, NDRG1, HECTD1, DLC1, LOXL1, PNMA2, TWF2, SMPD1, AKR1C1, ABLIM1, SMARCA1, PIP4K2A, ENC1, CD99, DYNC1H1, SPRY2, ITPK1, EVA1A, OTULINL, NPTX1, IGFBP4, MBNL1, CARHSP1, ABHD17C, CDK14, SRSF10, SMC6, ASB13, ADCY4, ST3GAL1, PKDCC, PRX, RBBP8, MTARC1, SEMA3E, A4GALT, VPS13B, ANXA2, HSPB6, NEGR1, APBB2, RECK, IGFBP2, ASPA, SPON2, GRIK2, PLEKHA1, RASD1, TP53I3, PCK2, CTSC, CCDC13, OLFML1, DDIT4, PNMA1, PDIA5, ADAM15, CLIC1, VCL, PIK3R2, TNFRSF19, PIK3IP1, TTL, SLIT2, OGDH, RGS2, SLC7A11, ISLR, TCF12, MYO10, THSD4, SNED1, ACKR4, PRUNE2, KIF23, EPB41, PXK, TMEM14A, TGOLN2, DHCR7, PENK, AMOTL1, CDK4, CXCL12, GAS1, CLSTN1, DPYSL3, TMEM179B, CEMIP, ISL2, RAB3B, ENTPD4, PLAT, GPR153, ATP1B3, TSPAN18, SAMHD1, PSMD8, APOL3, STRADB, UTP25, ITPR1, TNPO1, SLC35A3, ENDOD1, GSDME, HERC3, MUC1, BCL7A, MOCOS, SULF1, ARF6, AHNAK, NLRP1, BMERB1, ZHX2, TACC2, MT1E, PTPRQ, TRIM8, SBSN, CAV2, SLC44A1, TIMP3, SQOR, PALLD, FUT8, FYCO1, MAPK3, OSBPL1A, TP53I11, FBN2, CEP170, USP33, SLC19A2, PTPRK, ABTB2, PACSIN2, IL20RA, SMCHD1, CEP68, NEBL, PEMT, KCNIP3, MTMR3, PTPN13, SSX2IP, TTC39B, APOE, LRRC75A, MYO1D, ACTA2, SUN2, EFR3A, MXRA5, SMPDL3A, KCNT2, RPS6KA2, PTN, GLRX, DENND10, G0S2, CTHRC1, C15orf61, GLUL, SLC7A14, WNT5A, PTK2, BTD, B4GALT1, TMEM119, MOSMO, RGS3, ITGB3, LAMC1, IRS1, FOXN3, DNAJB4, TMEM35A, GLCE, SEC14L2, GNG12, NQO1, SAV1, PHLDB1, C10orf105, PYGL, RPN2, VAT1, FOLR3, DPY19L4, ARID5B, DCLK1, SPHK1, PLAU, DERL1, NR2F1, EXOC6B, FRAS1, BZW2, SPART, COL3A1, STX3, CNIH3, PGRMC1, MSI2, SLC9A7, ALDH4A1, TBC1D8, FNIP1, TM2D1, PSD4, AFF1, CITED4, MAP4, CDC6, SLC12A2, ZNF589, ENTPD7, IL7R, ALDH1L2, ABCA5, CUL7, NR3C1, MAGI2, TGFBR3, CTSK, PLCL1, TMT1A
